Paper: PMC7665632
Source: Rummagene, which extracts columns of genes from supplementary tables. Genes are given as human symbols even where the study used another organism, and not in the table's order.

Column: pone.0242194.s004.xlsx-ppi-Unnamed_10; pone.0242194.s004.xlsx-ppi-Unnamed_18
Caption: 0.4. The main nodes in this network were the up-regulated DEGs (Fig 5A and **S4 Table**)  PPI network analysis of the DEGs.(XLSX)  Click here for additional data file
Genes (182): CKAP2, NFKBIZ, IQGAP3, PRC1, TMPO, MCM6, TIMP3, CBX3, UBE2T, POLE2, SPC24, CDH5, CHEK1, CENPL, AHNAK, ADAMTS1, PTTG1, ZFP36, SOX7, SLIT2, MYH11, STEAP4, TNNC1, NEK2, KIF2C, CDC25C, TBX4, ETS1, BRIP1, CDCA7, TNFRSF1A, PPP1R15A, ZNF670, CDKN2A, EMP1, AGER, GPT2, RRM2, ENG, ARHGAP11A, COL6A1, ADAMTS9, SGMS2, SOCS3, FOLR1, UTRN, CCNF, BRCA1, SKP2, RAD54L, SELPLG, AKAP13, OSMR, NCAPG, HMGB3, PDE4D, GTSE1, SYNPO2, CENPK, HDAC2, AURKA, SMC4, DEPDC1, HELLS, CBX5, TOP2A, KIF14, IL1R1, ZWINT, FHL1, UHRF1, ZNF367, MPHOSPH9, CCN5, GADD45B, TFAP2A, CENPF, NLRP3, CCDC34, EHD2, CAVIN1, MCM2, SLC4A8, DDX11, MAD2L1, VWF, CCNA2, HAS2, SELP, FBLN1, RMI1, BUB1B, AQP4, LAMA4, DSP, GFPT2, GKN2, IL6ST, ADAMTS8, CLIC5, THBS1, MKI67, CSF3, PFN2, TTK, TNS1, TYMS, EMCN, UBE2C, CIP2A, ASPM, ESPL1, HMGB2, IL6, AQP1, NFKB1, FLI1, NCAPH, FOXM1, JUNB, CCNE2, MT1M, SERPINA1, DEPDC1B, CD93, RNASE1, MYCT1, FBP1, PBK, BUB1, SPAG5, ANLN, RFC4, RGS2, MAFF, SOCS2, FEN1, ERG, PCLAF, CENPM, OIP5, EPAS1, CYP4B1, GMNN, GINS1, CCL2, KLF9, ATAD2, BIRC5, WDHD1, ECT2, MELK, FOSL2, SLC39A8, EZH2, TGFBR2, MSH2, NUSAP1, FBLN5, MYBL2, GPX3, MUC1, CD74, RASGRF1, SLC2A3, SPSB1, LTBP4, CDCA2, PCNA, LRP1, CRISPLD2, PTGDS, ICAM1, PIGX, STIL, MCM10, CLSPN, CEBPD, CH25H, POLQ, CDC20, SOX17

Column: pone.0242194.s002.xlsx-Sheet2-S2_Table_Information_for_the_DEGs_identified_from_the_GEO_datasets_log2FC_1_adjust_P_value_0_05
Caption: 106 down-regulated genes, were consistently found in the three data sets (Fig 2D–2E and **S2 Table**)  Information for the DEGs identified from the GEO datasets (|log2FC| ≥ 1, adjust P value < 0.05).(XLSX)  Click here for additional data file
Genes (208): UBE2T, TIMP3, ANLN, HMGB3, BRCA1, CHEK1, NCAPG, SMC4, SPC24, HES6, SGMS2, FRMD5, POLE2, MPHOSPH9, STEAP4, PBK, CEMIP2, SELPLG, SRPX, AQP1, IL6ST, COLEC12, ADAMTS1, AKAP13, ADAMTS9, CYP4B1, RAD54L, CAVIN1, SOX7, NCAPH, TOP6BL, EZH2, CDKN2A, MSH2, CRISPLD2, MYBL2, UTRN, HDAC2, CENPL, EMP1, AHNAK, UHRF1, AGER, SOCS2, FOXM1, ZNF670, OIP5, PPP1R15A, JUNB, FMO2, CIP2A, RASGRF1, FHL1, RFC4, ARHGAP11A, DDR2, FBP1, PRC1, CLDN18, IL1R1, PIGX, IRAK1BP1, EHD2, SLIT2, ECT2, MYH11, GADD45B, TTK, RMI1, RNASE1, ZWINT, CCNA2, GMNN, GTSE1, PAFAH1B3, CENPM, SPOCK2, TMPO, BIRC5, BUB1B, CBX5, SLC4A8, ESPL1, HELLS, CCNE2, SPSB1, SOX17, TNFRSF1A, FGFR4, FOSL2, STIL, LRP1, ENG, RRM2, BCL6B, SUSD2, DDX11, NEK2, PCNA, VWF, IQGAP3, MKI67, TOP2A, GUCY1A1, BRIP1, PAPSS2, IL6, KIF2C, ZNF367, SELP, MAD2L1, CSF3, MCM2, KIF14, RPAIN, TNS1, ICAM1, NFKBIZ, C18orf54, ERG, PTGDS, SAMD4A, LTBP4, OSMR, HAS2, MYCT1, COL6A1, ATAD2, CH25H, ASPM, CDC20, TGFBR2, FEN1, CCN5, TYMS, NLRP3, CDH5, NFKB1, TBX4, DEPDC1B, SKP2, GPT2, PCLAF, FBLN1, GPX3, RGS2, TFAP2A, UNC13D, PDE4D, MAFF, HMGB2, MUC1, GINS1, DSP, BUB1, ETS1, UBE2C, MCM10, CCNF, SLC39A8, CDC25C, TNNC1, GFPT2, MT1M, DEPDC1, CCL2, MELK, SPAG5, CDCA7, PFN2, EPAS1, CEBPD, CLSPN, KLF9, EDNRB, ADAMTS8, THBS1, CKAP2, PTTG1, NUSAP1, SCARA5, POLQ, CCDC34, TPSB2, GKN2, CBX3, WNK3, LAMA4, CD93, SOCS3, WDHD1, FBLN5, AQP4, PGC, FLI1, CENPK, CDCA2, ZFP36, CLIC5, FOLR1, SLC2A3, MCM6, SERPINA1, AURKA, SYNPO2, EMCN, CENPF, CD74
